Paper: PMC11885535
Gene lists read by software from the paper's tables and supplementary files (Rummagene). Names were converted to human gene symbols, whatever the organism studied; row order is not kept.

Column: 41467_2025_57521_MOESM3_ESM.xlsx-Sheet1-HGNC_Symbol; 41467_2025_57521_MOESM5_ESM.xlsx-ScaledGeneTargetAvg-Unnamed_0; 41467_2025_57521_MOESM11_ESM.xlsx-Figure1B-Unnamed_0
Genes (112): AP2A1, AP2A2, AP2B1, AP2M1, AP2S1, ARF6, ARL13B, ATG14, BECN1, CDIPT, CEP164, DPM1, FIG4, INPP4A, INPP4B, INPP5B, INPP5D, INPP5E, INPP5F, INPP5J, INPP5K, INPPL1, LYN, MTM1, MTMR1, MTMR10, MTMR11, MTMR12, MTMR14, MTMR2, MTMR3, MTMR4, MTMR6, MTMR7, MTMR8, MTMR9, OCRL, PDE6D, PI4K2A, PI4K2B, PI4KA, PI4KB, PIK3C2A, PIK3C2B, PIK3C2G, PIK3C3, PIK3CA, PIK3CB, PIK3CD, PIK3CG, PIK3R1, PIK3R2, PIK3R3, PIK3R4, PIK3R5, PIK3R6, PIKFYVE, PIP4K2A, PIP4K2B, PIP4K2C, PIP4P1, PIP4P2, PIP5K1A, PIP5K1B, PIP5K1C, PITPNA, PITPNB, PITPNC1, PITPNM1, PITPNM2, PITPNM3, PLCB1, PLCB2, PLCB3, PLCB4, PLCD1, PLCD3, PLCD4, PLCE1, PLCG1, PLCG2, PLCH1, PLCH2, PLCL1, PLCL2, PLCZ1, PPP3CA, PPP3CB, PREX1, PREX2, PRKACA, PRKACB, PTEN, PTPMT1, RAC1, RAC2, RAC3, RUBCN, SACM1L, SBF1, SBF2, SLC2A13, SLC5A11, SLC5A3, SMAD1, SYNJ1, SYNJ2, SYNJ2BP, TPTE, TPTE2, UVRAG, VAC14

Column: 41467_2025_57521_MOESM8_ESM.xlsx-Sheet1-Transcript_Target
Genes (7): GAPDH, MCOLN1, SCARA5, SLC11A1, SLC22A17, SLC40A1, TFRC
